Paper: PMC6358437
Source: Rummagene, which extracts columns of genes from supplementary tables. Genes are given as human symbols even where the study used another organism, and not in the table's order.

Column: NIHMS1510322-supplement-6.xlsx-ST5-Conditional_analysis-Unnamed_1
Caption: focused on <5% of the genome, we also report signals at PJ <1×10−5 in **Supplementary Table 5**
Genes (21): BMP2 BMP4 BMP5 BOC CCND2 DACT1 EIF3H FOXL1 GATA3 GREM1 HAO1 KLF5 MYC NXN POLD3 PTPN1 SATB2 SMAD3 TCF7L2 VTI1A YAP1

Column: NIHMS1510322-supplement-4.xlsx-ST3-Known_CRC_risk_signals-Unnamed_2
Caption: combined meta-analysis, and 55 at P < 0.05 in the independent Stage 2 meta-analysis (**Supplementary Table 3**)
Genes (34): APC BMP2 BMP4 BMP5 CCND2 CD9 CDH1 CDKN1A CTNNB1 CYP17A1 DUSP10 EIF3H ETV6 FOXL1 GATA3 GREM1 HAO1 HAPSTR1 LAMC1 LRIG1 MED13L MYC NABP1 NOS1 NXN POLD3 PREX1 PTPN1 SH2B3 SMAD7 SPSB2 TCF7L2 TFEB VTI1A

Column: NIHMS1510322-supplement-8.xlsx-ST7-Credible_sets_summary-Unnamed_1
Caption: 93 (2q33.1). For 11 distinct association signals, the set included ten or fewer variants (**Supplementary Table 7**)
Genes (22): BMP2 BOC CCND2 DACT1 FASTKD4 FHL3 GREM1 HHIP KLF2 KLF5 LPAR1 MAF MYC POLD3 SATB2 SLCO2A1 SMAD3 SMAD9 TET2 TMEM238L TRIM28 YAP1

Column: nihms-1510322.nxml--Unnamed_1
Caption: 10 new independent association signals that attained PJ <5×10−8 in a joint multiple-variant analysis (**Table 2**)  Additional new conditionally independent association signals at known and newly identified CRC risk loci that reach genome-wide significance (P < 5×10−8) in the combined meta-analysis of up to 125,478 individualsNearby gene(s)POLD3SATB2TERT; CLPTM1LLINC00603; PTGER4HLA-B; MICA; MICB; NFKBIL1; TNFMYCCCND2GREM1BMP2
Genes (6): BMP2 CCND2 GREM1 MYC POLD3 SATB2

Column: NIHMS1510322-supplement-9.xlsx-ST8B-Annotations_Table_1_loci-Unnamed_1
Caption: the synonymous SNP in HHIP had a high posterior probability of driving the association (**Supplementary Table 8**)
Genes (16): BOC DACT1 FHL3 HHIP KLF2 KLF5 LPAR1 MAF SATB2 SLCO2A1 SMAD3 SMAD9 TET2 TMEM238L TRIM28 YAP1

Column: NIHMS1510322-supplement-9.xlsx-ST8C-Annotations_Table_2_loci-Unnamed_1
Caption: the synonymous SNP in HHIP had a high posterior probability of driving the association (**Supplementary Table 8**)
Genes (7): BMP2 CCND2 GREM1 MYC POLD3 SATB2 TERT
